Paper: PMC5342740
Gene lists read by software from the paper's tables and supplementary files (Rummagene). Names were converted to human gene symbols, whatever the organism studied; row order is not kept.

Column: oncotarget-07-75279.nxml--Gene
Caption: data, we conducted IHC of 8 differential proteins in 18 paired samples, namely S100A9, ANXA**3**  Results of immunohistochemistryPositiveS100A9ANXA3NAMPTACADVLCDH17CES2ALDH1A1CLCA1
Genes (24): FABP1, ACO2, S100A9, CES2, GPA33, ALDH1A1, CDH17, CLCA1, UGDH, NAMPT, AKR1B10, AHNAK, UGP2, TF, NANS, FUCA1, ANXA3, CA1, BCAS1, ACADVL, EPHX2, CA2, S100A8, APOBR

Column: oncotarget-07-75279.nxml--Proteins
Caption: data, we conducted IHC of 8 differential proteins in 18 paired samples, namely S100A9, ANXA**3**  Results of immunohistochemistryPositiveS100A9ANXA3NAMPTACADVLCDH17CES2ALDH1A1CLCA1
Genes (8): ACADVL, ANXA3, S100A9, NAMPT, ALDH1A1, CES2, CLCA1, CDH17
